Source: Rummagene, which extracts columns of genes from supplementary tables. Genes are given as human symbols even where the study used another organism, and not in the table's order.

Genes (16): C3, HDAC4, HDAC2, C6, C5, C7, HDAC5, C4A, C12orf57, HDAC3, HDAC6, HDAC8, HDAC10, HDAC9, C2, C9
Column: awab473.nxml--Line
Caption: 09/H0311/88. The cells were obtained from 10 Huntington's disease and 10 non-related healthy individuals (**Table 2**)  Summary of control and Huntington's disease patient biopsiesC1C2C3C4C5C6C7C8C9C10HD1HD2HD3HD4HD5HD6HD7HD8HD9HD10

Paper: PMC9473361
